Paper: PMC4142390
Gene lists read by software from the paper's tables and supplementary files (Rummagene). Names were converted to human gene symbols, whatever the organism studied; row order is not kept.

Column: IJG2014-970607.nxml--Target_mRNA
Caption: factors, and expression upregulation, which maintains undifferentiated cells of the shoot apical meristem [164]. **Table 2**  Examples of relief from miRNA-mediated downregulationCAT-1LIMK1RhoBTOP2ANanos1 and TDRD7P27KIP1PTENKRASHomeodomain leucine zipper transcript factorLRRK2IL-6BACE1OCT4, SOX2, and NANOG
Genes (8): BACE1, CDKN1B, IL6, KRAS, LIMK1, LRRK2, PTEN, TOP2A
